Paper: PMC4190437
Source: Rummagene, which extracts columns of genes from supplementary tables. Genes are given as human symbols even where the study used another organism, and not in the table's order.

Column: 12864_2013_6497_MOESM3_ESM.xlsx-Targets-Unnamed_1
Caption: library. All sequence data can be retrieved from the ArrayExpress database under accession number E-MTAB-27**3**  Additional file 3: Bone mirnome and differential expression analysis between cartilage from healthy and OC horse. (XLSX 284 KB)
Genes (1755): ZNF154, NPTX1, TRAPPC2L, NT5C1B, SRRM4, SOX11, PHLPP2, RFLNB, ADARB1, PTPN9, PKNOX2, SELENOI, SIM2, PKD2, BCL2, AGFG2, SLC29A4, OR2T5, PIGA, TGIF2, MYLK4, MIMS1, NSD1, GAA, ARID5B, ASB16, PI4KB, NRARP, YY1, CDK16, EIF1AX, PITPNA, TNS1, HK2, C2CD2L, NOP9, NAP1L4, ARFRP1, PLVAP, ARHGAP18, SPRED1, IGFBP2, ZFP36L2, OXCT1, SV2A, TEDDM1, TP73, KIAA1958, TYW5, SNED1, KIF1C, ERAP2, ZC3HAV1, PLXNA4, MAP3K2, HAT1, PCLAF, CLDN19, CEP104, CYFIP2, NUDT11, ARF3, COL4A4, DBNDD1, CHD2, MDM4, BPHL, SEMA6B, ZNF239, BCL2L11, TGOLN2, EEA1, SETD1B, DIS3, LYSMD3, MON1B, KIAA1191, BTG2, CFAP418, IL6ST, LRRC25, SET, UBE2A, JAM2, SFXN1, RTL5, PPIP5K1, STAT5A, RNF43, PEAK1, ADGRG1, SFMBT2, PNMA6A, CLIC5, CALN1, ROBO2, TMEM156, SERPINB9, JDP2, SHROOM4, LRP3, SCARB2, CACNG6, CLDN9, SPDL1, ZNF471, GPC1, SLC30A2, TNFRSF10D, NOVA2, CD2BP2, DNMBP, MYO7A, CHST1, GPR155, PPP1R12B, C1orf21, NDUFA1, ZNF805, FAAH2, MTR, SLC24A3, TGS1, BOLL, CELF2, RMI1, IL22RA1, SLC24A1, NEK8, MRPL47, PAPPA, KCTD17, RNF38, GAS7, FAT3, COLEC12, ZNF850, TRMT9B, SLC38A4, VPS13C, BHLHE40, DDI2, HMGA1, ZMIZ2, WNT7B, ZNF264, MLPH, RAP1GAP2, VXN, SLIT1, KRT82, CSF1, CORO1C, RBM7, CCDC91, AGPAT3, ZDHHC11, IYD, TBC1D20, ETF1, SDK2, APPL1, MALSU1, CPS1, PAIP2B, SECTM1, SLCO2B1, SNX19, NUP43, RANBP3, LPAR5, ZNF562, HBS1L, OTUD3, KCNH8, ANKMY2, HDAC11, ALPK3, CYP2B6, MYLK2, TMOD1, C3orf38, HEATR5B, CCDC93, ZNF287, GPR132, CSNK1D, PACS2, INPP5K, MEN1, SENP5, TNFRSF1B, DCAF6, UNC5A, FAM53B, PATJ, KIF3C, ESPN, DNAJA3, MVB12B, CRYBG3, PABPC1, SMG5, POC1B, EDNRA, UTP4, ZNF257, BTNL9, LRRC27, TBC1D13, PSAPL1, SCN7A, SGPP1, FYCO1, KLHL14, POLR3H, FAM199X, LINS1, ADAM11, ITPRIPL2, AFF3, ZNF140, KBTBD11, TM9SF3, YPEL2, CHD5, PHC1, C2CD2, TRIO, ZNF37A, TXLNA, FGF7, DDX6, NAT2, DGKD, FMO4, SUMO1, HEG1, GPR83, DAAM2, CSTA, ARL17A, ARAP2, FEZF1, TMED5, MARK2, CACNA1H, ZNF300, MPP2, PLA2G6, KHK, PIK3R3, ZNF681, ZNF75D, CTSK, STK16, SEMA3G, RBM43, AIF1L, ZNF594, DOCK9, BLID, ZYG11B, ADAM10, PRR23B, IL36B, TMEM215, RAB33B, KIF11, ZC3H6, TMEM121B, CBLN4, RELCH, FNIP2, EIF1, DGCR2, GINS1, C3orf18, ADAM12, PI15, UBE2J1, SHANK2, FBXL18, SORT1, RPP25, LASP1, MOB1B, PRELP, NEK2, CYB5R3, MYOCD, CBX6, ZNF555, PRR27, SMOC1, MYOT, NT5DC3, PRKCD, AQP3, NUFIP2, YOD1, HS6ST1, HOXD8, GOSR1, RAB11FIP4, PAK6, UBXN7, TANC2, SH3GLB2, LHX4, EMCN, TRPM2, RHOBTB1, SLC35E1, ITPR1, PTGDR2, MGAT3, INKA2, POTEM, TMEM64, ZIC3, CDC25B, RHBDL3, FAABTP, CIMIP5, KRABD4, MKNK2, DNAAF8, EPB41L4B, NFIC, PLEKHA1, FGFBP3, DCAF17, SFXN3, FGD6, MYRF, TRIM24, TMEM240, LLGL1, HNRNPK, TPM3, STAT3, TMOD2, AMMECR1, CPSF2, ONECUT2, IKZF2, E2F7, TRIM62, HIPK2, LIMS1, KCNQ3, STIM1, WFIKKN2, DNAAF6, ALPG, DFFA, LHFPL2, RAVER1, CLIP3, RNF157, CRK, RILPL2, LONP2, VASH1, DAB2IP, RAB2A, PITX1, ZNF84, VSTM2L, TAF8, NAV1, CCDC85C, VAV2, CARNS1, NFS1, TTLL12, SIX4, ZSCAN12, CHMP1A, SPTBN4, HIPK1, CCDC186, NWD1, SLC22A13, CD4, TMEM40, SMR3A, HAP1, CBX2, XYLT1, GTPBP10, MGRN1, EIF3F, SIK2, SLC25A23, NACC1, ABCD1, ALDH1L2, ZNF496, CDHR1, SPRY4, DRAM1, MARK1, CD53, KRTAP10-5, INA, UBE2H, ERBB4, SHISA7, DUT, DIRAS1, DPY30, ZFP41, CDH17, HS3ST5, ZNF253, FREM1, NYAP2, N4BP3, IRX5, ASZ1, COMMD7, EIF4EBP2, PGGT1B, TOR1AIP2, MKLN1, BCL6, POU3F1, NAP1L1, POU2F2, OTOF, TIFAB, SIRAL1, DLL1, CCNG2, VANGL1, TMF1, TNNI1, CAV3, PTEN, TRIM4, ZBTB44, USP28, BDKRB2, SYNGAP1, FOXO3, CBLN1, UAP1L1, SPON2, AGO3, VKORC1L1, SYT2, FKBP14, ANKIB1, OLA1, SNX22, ZNF557, LOXL3, NQO1, STK25, MTSS2, AHCYL2, PAQR7, CTCFL, ICAM5, CHST3, TMC1, H6PD, SESTD1, GSG1L, NBR1, TTC28, FMO2, KRR1, AMZ1, SIAE, LZTS1, NEUROD6, KHNYN, KPNA1, RABL3, TRIM35, TBC1D8B, PROK1, BTF3L4, SUSD2, GRK2, TRIM25, SOCS4, VPS53, FBN1, CYLD, EFR3A, PGPEP1, IGSF11, PLA1A, CNGA3, CAP1, SMG1, RAB3C, SPPL2C, ZC3H13, DCTN5, ANGPT1, PML, ST3GAL1, SLC16A12, PHC2, AASS, PTGS1, MAPKBP1, ATP5MC3, SMYD5, LRCH1, ACADL, PSD3, ATXN1, TAGAP, OTULIN, NGFR, FAM171A2, LIMD1, DTX3, MSRB2, THAP10, PFKFB4, NRK, STARD4, L1TD1, CACNA1B, FBN3, CAMSAP1, BRMS1L, PABPC3, MDM2, ATXN3, GALT, PRLR, C19orf73, PPCDC, ACTR8, AVL9, SYK, TUBB6, ZNF207, CACNG8, RAB14, GDI1, SLC30A3, TRAF3, MORC3, POU3F2, DOK4, KCTD10, SLC17A6, WAPL, DDX52, VWA1, PDE6A, WIPF2, CALHM5, CDC42BPA, JMJD4, TP53I11, FAIM2, PITPNM2, CYB5R4, PTAR1, PDZD2, GPIHBP1, SLC29A3, PGAP1, STUM, GFER, SPECC1L, CTNND1, DNAJA4, LGSN, NEDD9, MS4A14, SAR1B, PFDN2, PANX2, TM6SF2, C14orf132, XPNPEP3, ZBTB22, POLR1A, CABLES1, WDR59, CCDC97, RASAL2, CYP4F3, OGDH, CUL5, CBL, BTBD9, PCDH20, ZNF25, MUCL3, NFAM1, PPP2CA, RIMS4, PLXNA2, TMEM63C, DCUN1D1, TOLLIP, GAB4, CLEC16A, MLX, RESF1, PRRC2B, NOPCHAP1, CSRNP3, NHEJ1, LGI2, MDGA1, ZNF780A, COX16, ARHGAP35, STK26, EDEM1, SPRYD3, HEYL, EDA, SEC14L5, PLEKHN1, SLC5A3, PYGO2, GFPT2, KLF16, GATAD2A, PLXNB3, ZXDB, TNIP3, NUDCD1, PAPOLB, ZNF41, HDAC2, HSPA13, DNAJC21, CYCS, BTLA, CHIT1, PROZ, HYCC2, SLC25A2, DNAJC5, CIDEB, ING3, FUT4, ESRP1, LSM11, TNKS, IFITM5, NT5C2, TRIT1, FREM2, CYB5R5, DIP2C, ZNF875, CTPS1, TMEM184B, IL2RG, RCN2, KCNAB2, SLC11A2, SCUBE1, IGF2BP1, LDLRAP1, INO80D, RXYLT1, CDY1B, CDKL4, PCDH18, ANKH, GIPC3, BMPER, CREB3L2, TSEN2, RBIS, IL17RD, EFTUD2, PDE2A, TTLL2, ESRRA, STS, XPC, IFITM10, CRX, PDX1, FAHD1, SACK1D, DDX31, ZDHHC22, PCBP4, WNK3, CNR2, VLDLR, SPHKAP, LIN54, RAB23, LMTK1, UBE2D2, BBC3, SZRD1, UBXN2B, KPNA6, ZNF787, NLN, LRRC8B, FHL2, HUNK, MLEC, REV3L, ADCY1, TARDBP, RBSN, ZNF844, USF3, GOLGA8A, ARHGAP1, PPM1F, BLTP3B, BORCS7, SPAST, SPATA33, TESMIN, RSPRY1, GRIN3A, FBXO42, ADH6, NPL, AFAP1L2, HIPK3, CD99L2, BRD3, GOLGB1, ZNF512B, LEP, PEX13, SOX6, SLC23A2, ST8SIA3, CIITA, CTIF, AFAP1, SHISAL1, MGAT5, PPM1L, EEIG1, KCNJ10, CUEDC1, RILP, YIPF4, KIFBP, EPG5, FGF9, IRGQ, ZDHHC18, LYRM7, DHFR2, KLRC1, ATXN7L3, KCNQ1, PCDH11X, ATG9A, CPLX4, SPATA2L, RNF149, NUDT5, SRCIN1, NUMBL, PIKFYVE, RBM12B, LRP2BP, SLC6A7, DPYSL5, SLC10A7, CD6, METTL21A, GABPB2, VIL1, CHMP6, NDUFA2, GABRE, GSPT1, UTP15, PSMD11, EIF5A2, NKX2-4, FER, ZHX1, MYH2, GPR39, SYNPO, CAMKV, NDUFAF3, ADIPOR2, TLR7, VSIG1, PDE7B, CYP27C1, ETV3, SMPD3, CBFB, CDC5L, TTYH3, EIF2AK2, CGRRF1, SLC43A2, TLN1, HSDL2, GNGT1, VAT1, IGSF9B, VPS9D1, TAOK3, SEMA3A, ZC3H7B, SCAMP5, TIMP2, MTG2, GLT1D1, NEURL1B, C17orf107, CACNB1, ELFN1, RAPGEF1, KANK4, SNAPC3, STX1B, COL4A2, TLE3, MED13L, ZNF530, KAZN, EVC, CSPG5, WSCD1, MPZL1, TMEM144, KLHL29, JADE1, ANP32E, GYG2, MAPK15, DLGAP1, ADAT2, LTBP4, RSPO1, KRT13, TRNT1, ZNF101, ID4, CD302, GALNT13, SLC6A14, CTDSP1, GRAP2, NEUROD4, HEATR1, RPL22, FRZB, GADD45G, HS3ST1, TFE3, AHSP, CELSR1, LIMD2, VAMP2, SLC9A8, TYW3, SIT1, NUP98, COL4A1, SMAD4, VANGL2, ZDHHC11B, GLP2R, TMEM44, NAA60, DNAJC19, PTGFRN, ZNF689, FAM24A, SLC52A1, ZNF677, CCDC141, FLRT2, HDLBP, SLC44A1, DUSP4, HOMEZ, PDK3, BCL2L14, TMED7, ZNF385C, PHOX2B, LPCAT2, MMS22L, FCHO2, MBD3, KIF21B, TBC1D24, CEP41, CHGB, TNRC18, CERS6, MAP2K4, RFX3, PEG10, PAXIP1, SLC25A15, CREBL2, SLC16A3, PDE3A, PYCR3, PLEKHG4B, RNF148, FTO, ACSF3, PARP2, TNFRSF8, PALM2AKAP2, IGFBP5, ATF6, DDX56, IGSF10, PDHB, PTPRB, KCNN3, TMEM178B, ONECUT3, SRF, WSCD2, LMNA, BTN3A1, UNC13A, GDPD4, NTN1, S1PR3, CECR2, BACE1, RPS6KA3, CEMIP, FZD7, LPIN1, ARHGDIG, PLXNA3, PPP1R15B, CDH10, MRPL19, SLC25A44, SNRNP27, UBL4B, EDN3, MAFB, PDZD7, CDC6, AFF2, PLEC, VTI1A, SNX3, EPM2AIP1, CD69, CNTN2, TMEM201, LRRC55, LMBR1, ARL5A, IRF4, LYPD1, LPP, ANKDD1A, SLC25A22, ARFGEF3, OR52N2, OTUB2, PPARD, SH3PXD2B, AGPAT4, PKP3, L2HGDH, SBK1, RNF44, HSF2BP, LYST, TWF1, MYORG, IL2RB, SLFN5, CD276, ALG11, NAT9, CHIC1, HIP1, F9, KLK2, KLC2, DHODH, RAB6B, TULP4, GRIK3, PIN1, NUP153, CYB5B, AMOTL2, PIANP, TRIM63, DLST, GRID2, GPR107, CNTN4, ZZEF1, AP4E1, IL2RA, UBXN4, ABHD17C, MMAA, C15orf62, MXD4, LCLAT1, BOD1L2, GPR15LG, SLC37A3, NR1D2, TEP1, PHC3, NRXN1, MGLL, PDIK1L, DNAH5, MTURN, SESN3, WDR55, TXLNG, SNAI1, PGR, MAPK8IP3, IFIT2, PDE4DIP, CD86, CLCC1, TNK1, SLC46A1, MAPK8IP2, FPR2, BTBD3, RAB27B, CFAP263, ACTC1, PFKFB2, SAR1A, MRPL17, ERGIC2, QSOX1, PIP5K1C, ARC, FOXO1, BMP3, RSBN1, COL21A1, TEX22, ELFN2, BSN, CCDC137, DEF8, PLCD4, ASCL4, MBD4, PRR15L, STYX, PRRG4, KCNJ3, STARD7, RND2, NMUR1, TEX19, GTF3C4, TECPR2, SLC5A12, TMEM81, TMA7, ARHGEF28, PRSS12, TBPL2, ZNF100, ZBTB3, FBXO40, MMRN1, LZTR1, ANKRD52, DTX3L, NPHP4, SOX12, EHD3, PCGF3, TBC1D22B, TBC1D9B, NFASC, DPH3, MTHFR, SYAP1, DCP2, ASPNAT, TACC1, GIMAP5, CMTR1, FAM222B, DRAXIN, KCNA1, MAPK7, C14orf119, SNX8, LY6H, SLC48A1, RAB11FIP5, TOM1, INAVA, TTPAL, CUL3, GRAMD1B, GRID1, CLCF1, PPTC7, RNGTT, CYGB, NSG2, BBOF1, SPRN, LY6E, ZNF593, ARHGAP19, PRDM16, SPRY3, SNX27, LDLRAD2, CAND1, ZDHHC14, ELOA, SULF2, ANO3, TPMT, GABRA5, FOXN2, RNF2, TMEM132E, UBAP1, SARM1, CCNT1, TCHP, SOX4, ZNF605, ENTPD1, SEC24A, MFSD8, ZNF652, LGALSL, NPY1R, NYNRIN, KIF13B, UPF1, SPPL3, PRRX1, GRIN2A, EIF2AK1, TSTD2, ANKRD16, CBFA2T2, CSRNP1, CUX1, KLRC2, TRPC6, PYCR2, NUP35, VWA8, CNOT10, IBA57, GOLGA3, ARID4B, MIDEAS, HOXC12, CDIPT, IL17D, USP31, GTF2A1, ZZZ3, ARK2C, NEGR1, KLF12, CDY1, MLLT6, KLRF1, ZNF814, ATE1, KLHL8, ZNF331, SGK2, GABRQ, MYO5A, TMEM242, ZNF492, LTBP2, USP22, DNAJC27, MIEF1, PNLIP, MFAP3L, MED4, EMILIN2, WDR5B, PEX26, ITPKB, TENT4B, FAM219A, VCPIP1, SUN2, RBM12, AKIRIN2, PPFIA4, ITGA11, ARHGAP28, DYNLL2, KRT80, OR2T29, FAM20C, ACTRT3, DYRK1B, FKBP1C, ATG7, LDLRAD4, KDM2A, RGS3, SLX4, SLC12A5, MARCHF3, NHLH2, RRP15, POU2F1, CADM3, OXTR, SH3PXD2A, KBTBD12, ZNF16, ZNF780B, PDPK1, NUTF2, DPYSL2, RCC1L, EIF5, ZBTB8B, RHPN1, FOSL2, SYNGR1, RGL1, SERTAD4, BOK, OR14J1, ERC1, NKPD1, CFAP68, LRP10, SGK3, COL18A1, PTCHD1, CHRM3, PLEKHO2, MTUS2, ADGRA1, RPE65, PRKCB, ADCY9, RRP8, GPX6, RBM15B, STK32A, CENPP, FCGR2B, RAB22A, HS2ST1, LMX1B, DPH1, ARID3B, MARCHF4, MAPT, TRIM56, COX7A2, PRKAR1B, BPNT2, FOXE1, VTCN1, MSI1, CMC1, PIM1, IGSF3, ALMS1, APH1B, HNF1A, TACR3, JMJD8, ZNF716, BCL9L, BMP8A, ACSBG1, MPZL2, NMNAT1, ZFYVE27, SP5, CYTH1, ATL3, BAHD1, TXNL1, GPI, LRPAP1, ATP5PB, EDC3, OSBPL3, ESR1, COX19, SH2D4B, MTCL3, FXYD6, RAB3B, MEGF8, ABHD2, STAG2, ZMIZ1, CAMKK2, IQSEC3, POLK, DMBX1, POMT2, VAMP4, AGO2, DNAJB12, FOXN3, TM4SF20, DLL4, PRXL2B, FLOT2, GCG, MSRB3, CXCR5, SPATA17, TMEM164, VPS50, FGF5, MOAP1, LUZP1, MYO1B, ABHD13, SLC6A6, GPHRB, TMEM267, GTF2F1, PDSS2, RWDD1, HAPLN4, EHHADH, TMPRSS11B, FURIN, NLK, GNAQ, CRNN, SPTB, GATAD1, EXOC6B, DCX, MCMDC2, CPM, OVCA2, IFNA17, RPS23, GPX8, MMP24, GSKIP, STK4, ADO, ZNF208, CD5, SFPQ, PRKAG2, SEC61A2, GRB14, CTNNBIP1, NCKAP5, CPLX2, CHCHD10, TRIM6, FAM53A, RAC2, NR6A1, NACC2, RGN, PDPR, RIC1, ORAI2, SAMD8, PPP4R3B, CD3G, PDXK, CCDC88A, FGFR1, SPIB, BAALC, TBL3, HAUS3, LIF, ASXL1, CPSF7, ZBTB7C, PLPPR2, HARBI1, ASXL2, LMO4, SMARCA2, RAB8A, NYX, RCVRN, SSBP4, CACNA2D1, MTTP, PLLP, TRMT10A, LONRF2, DENND6A, TRIM7, EXT1, TOB1, NOS1AP, JRKL, FRY, LRATD1, TNFSF15, IGF1R, BTAF1, PRKAR2A, ZNF366, TBC1D2B, NONO, LAT2, DLGAP2, DUSP7, SMU1, TNFAIP2, EPHB4, KRTAP2-1, ABTB2, PRRT1, MYOF, SNF8, LNPEP, SLC27A4, PGAP3, HRH3, TMC8, MEAF6, G2E3, EXOSC3, MOB3A, NSFL1C, TMEM212, ATG10, MRC2, RPS6KB1, ETV5, OLFML2A, RALGPS1, EFNA1, MAN1A2, SACK1C, B3GALT2, JMY, TENM4, NDRG4, PAWR, MKI67, LRRC3, HCRTR1, PITPNC1, IMPACT, ZFP30, RTF1, CBX7, SKOR1, LYPLA2, LSM5, H2BC18, ATP7A, NDUFB2, ZNF345, GLYR1, CEP55, RAB6A, DAG1, TMPO, CTDSP2, TCF19, ELMOD2, SMO, MROH6, KCNK1, CDS2, SLC22A23, RAB11FIP3, CYP19A1, CBX5, PLEK, LOXL2, ATG4C, RASL10B, NEMP1, MTX3, SCN2B, AGPAT1, IPO11, CCND2, QSOX2, CACNG3, BMF, MACIR, RNFT2, PDCD1, WSB1, FGFR1OP2, FLYWCH1, SCD, CHRNB2, NUTM2D, OR1C1, TTLL7, CLCN5, AR, AMOT, POTEG, FST, LIN28B, CENPH, KCNN4, EPB41, VWA5A, GAB2, DKK3, SSBP2, CD22, SLC19A1, ANKRD50, FAM107A, HIC2, ARSB, STXBP4, BTBD2, ANGEL1, POLR3E, MMAB, RAN, MTMR9, SNAPC1, PATE3, SLC38A12, HMX3, RAP2C, GRSF1, ADAMTS5, GYPC, DSC2, CEP350, GSDME, SVIP, UGT2A3, GNPNAT1, PRRT2, SMG6, UNC119B, TK2, SLC44A2, KLF13, ZER1, HCN4, PLXNA1, AK1, SLC6A3, TCEANC2, KCNQ2, TRIM68, EXPH5, DHFR, ICOSLG, E2F1, GNAT1, MOXD1, FBXW7, TSC1, FBRS, RPAIN, NUBP1, ZBTB7A, P2RX6, ZNF587, CAMK1D, CD2, EFHD2, SFTPA2, C1GALT1, AXL, SPOCK2, SNX17, BCORL1, NPR3, ITGB1, GUCD1, RNF220, CA10, MEIOB, CALCRL, TSPAN5, ANKS4B, WIPF1, TBC1D12, TBC1D16, TEF, SLC6A19, IMPG1, CRTC1, FYRD1, ABLIM1, CSMD3, KCTD2, SMIM12, TMEM154, IMPDH1, EBF1, ZKSCAN2, JMJD6, SOCS5, UBE2L3, HES7, SH3BP2, ZNF891, BLOC1S6, HCFC1, FMNL3, FAM167A, ENDOG, ZNF418, TEAD3, FAR1, GRM4, RBM47, ZCCHC14, GLB1, GJC1, KIF1A, ADGRG2, NFATC4, PTGIS, RNF112, COLGALT2, IFNA4, PPARGC1B, PHLDA3, CLDN11, C14orf39, METTL9, ANKRA2, FOXK1, NOTO, E2F2, FXYD3, CDK5RAP2, N4BP2, COX15, FPR3, POSTN, TMEM33, SUDS3, KCTD6, EDEM3, IL17RA, LMTK2, PDZRN3, ITGAV, TNFRSF11A, CHD9, ENDOV, DNASE1L1, ING5, LRP1, TRPC4AP, LGI3, FRMPD4, EAF1, HSPA12A, RAG1, DDX54, KCNK3, GLUL, TNR, SNRPD1, MTCL2, AP3S2, CHST7, TRAPPC6B, GPR85, ARID3A, LANCL3, SLC41A1, STK10, BEND3, AFM, BAHCC1, ARHGAP44, NEDD1, CXADR, SMYD4, SERPINA1, PCOLCE2, SLC38A1, ZNF250, SLC41A2, OLFM4, GDF7, MXI1, G3BP2, SCN3B, EIF3L, ECPAS, HERC4, PHF2, DYRK2, CCDC92, TRARG1, ANKRD29, TMEM167A, SKIC3, TSPAN9, ZBTB40, CPEB2, CFAP92, RC3H2, PHLDA1, PIAS2, WDR72, KLHL6, CILP, UHMK1, SLC7A11, KLHL9, GOLM2, HAPSTR1, TMX4, CLCN6, IGFBP7

Column: 12864_2013_6497_MOESM2_ESM.xlsx-Targets-Unnamed_1
Caption: library. All sequence data can be retrieved from the ArrayExpress database under accession number E-MTAB-**2**  Additional file 2: Cartilage mirnome and differential expression analysis between cartilage from healthy and OC horse. (XLSX 228 KB)
Genes (1173): CHRNB2, CYP2B6, CD46, ZNF451, DEK, RUMY4, CBFA2T2, SMIM12, ANKIB1, PHOSPHO1, MTMR9, SEMA3A, EIF5A2, ARPC5, ARK2C, CDK6, ORC2, COL21A1, IGF2BP1, PAPSS1, SIK2, EFNB2, GPR37L1, PDS5B, FOXO1, DIAPH2, SYTL5, SLC44A1, SPOCK2, LRRC15, DNAJC19, BTAF1, PTEN, RAB11FIP4, C2CD2, ORAI2, UGT2B10, KLHL15, CYP27C1, SH3BGRL2, RFLNB, TOR1AIP2, EMILIN2, CASC3, SLC10A7, PGGT1B, DOK4, TTC13, TCF19, PDZD8, PLA2G12A, UGT2B11, MMRN1, SLC1A4, VSIG1, SLFN5, ZNF207, CREB3L2, KIAA1143, NEURL1B, ELOA, WRN, ZNF492, SYT2, SIX4, HMG20A, TMEM33, SPTBN4, CXCL16, ZNF776, CABLES1, ZRANB3, RNF152, PLA2G6, SLC9A4, PDHB, PLEKHO2, RHOA, SLC6A17, SLC22A17, MKNK2, TRAF3, TXNL4B, PRKCE, NUDT11, WDR55, PRPF40A, SEMA3G, CD3G, NFAM1, SLC41A2, CBX6, RBM8A, MDM4, ATE1, FCHO2, TTN, CMTM6, ATP6V1C1, CCDC141, SLC6A19, PTGIS, AKR1D1, DBNDD1, GABRG3, SNAPC3, ENO2, XYLT1, MEX3C, EIF2S1, DPYSL5, CLCN4, TPMT, BRD3, WDFY2, SLC38A12, RPS6KB1, PRRX1, CCR4, ZNF814, TMEM132E, PPFIBP1, GRSF1, MIF, PRLR, LIX1, TMEM237, MYADM, BOLL, SMU1, ABCA1, ST7L, CDC25B, HOXB6, RUMY1, GLMP, SAR1B, VKORC1L1, L2HGDH, WSB1, TBC1D15, UAP1L1, KDM1B, WWC3, ETNK1, OLFML2A, RALBP1, SLC8A3, TSEN54, MBD3, ZC3HAV1, UBQLN4, FGF5, KAZN, OTC, SSR1, PRKCI, RUMY3, PI15, SAMD4B, SRARP, CIDEB, ATP2B4, NR3C2, MINAR1, RPL35A, TP73, IGSF10, VN1R1, CNR2, HTR1F, MEAK7, TSN, STX1B, SLC25A31, PPP1R16B, ZNF844, CERCAM, DLL4, CREB5, KCNJ16, KIF21B, CPD, TRPM4, ZNF805, DUSP4, RIMOC1, SEC23IP, ASB16, TIGAR, ABCE1, KCNJ10, RPS14, ADAMTS18, UBE2H, TMEM64, UBXN2B, ASZ1, NUFIP2, IL17RA, IKZF2, MKI67, ELFN2, SACK1C, ZNF43, PLXNA2, TRAPPC6B, SERPINB1, PCDH20, WSCD2, STEAP2, CDKN2B, CYB5R4, FLOT2, RBM7, GABRG1, ZNF100, DMRT1, ZNF136, MIDEAS, GLUL, PEX7, NAA15, HAPSTR1, SRSF12, ADAM28, SPRN, LRRC55, DAB2, CLCF1, SKIC3, FAAH2, ARHGDIG, LYPD6, RTF1, PTTG1IP, SYPL1, ZNF84, CIMIP5, EMSY, TSPAN9, CALB1, ADAMTS2, ZNF28, MAK, BPNT2, DIAPH3, SV2C, ZNF140, INKA2, SPRYD3, TCF24, TNPO1, BTBD9, SLC25A22, ZNF37A, MAP2, CDC27, EFHD2, IMPDH1, SNX22, ATP9A, TFE3, PARP2, GGT6, PLEKHG7, NR1D2, TTC33, LMTK2, POLR1A, FOXO3, DDX56, ANKUB1, DYRK2, GTF2F1, MGAT4A, CEP350, KIF2A, SRSF10, MTR, TENT5A, RALB, KPNA1, SPAST, RNFT2, ABHD2, FMO2, EXPH5, AVL9, DMBX1, TBC1D20, AFAP1, CERS6, FZD4, B3GLCT, NFASC, MAGEA9, GABRA4, ELOVL6, CAND2, NAIP, HRH4, CXADR, SOX6, PPP3R1, RADX, TRNT1, ADAM11, SLC7A6OS, SLU7, APMAP, PAK6, PYCR2, CTNNBIP1, PHLPP2, WDR5B, VPS9D1, THSD4, RC3H2, GABRB2, TMEM201, DNAJC27, TEX15, PPP1R15B, CD276, TSPAN31, AKAP8, PLA1A, CPSF2, VSX2, FAM47B, FAM25G, PTP4A1, STXBP6, SPTSSA, ZNF208, GPR180, ZNF571, RHOXF2B, NUDT12, OGDH, KPNA6, ZNF681, LDLRAD2, C1QTNF7, OLFM4, H6PD, RASEF, PIM1, SLC31A2, LEPR, C6orf120, DNMBP, MYCBP2, ATXN7L3, PACS2, PHC3, KLF16, XPO4, MAU2, UBXN7, KDM5A, CEP104, IBA57, FXYD6, TEX2, LZTS1, PCARE, CREBL2, DTX3, ZER1, TTLL7, TRIM8, MYSM1, FAM204A, HPCAL4, ZNF772, DCBLD2, GDAP1L1, LMO3, RNF168, ELK4, VAPB, CBX5, LPCAT2, BCAT1, TMEM63C, FLRT2, TRDN, TMEM121B, PSMB8, BTN3A1, GSAP, ZFAND3, GPR12, CCDC170, KLHL32, CEP63, CLCC1, PGAM1, PDXK, TPM3, DTX3L, SMG6, PHKG2, ENPEP, RAPH1, NOPCHAP1, SZRD1, GARIN1B, GADL1, C9orf72, KIF1C, SIX6, TMEM97, IRS2, AP1G2, DCX, MYOT, PRIMA1, RPA1, BAZ2A, ERGIC2, GABRE, PLS1, NPTX1, SCO1, ANO5, ATG4C, VPS33A, SLC10A4, COX16, NQO1, GPI, NAGA, MMAA, ZC3H6, FAM25A, PAX2, EPCIP, EXOSC3, GFER, ANKS4B, GRAMD2A, NAT1, OSR1, EREG, PSD3, POU2F1, PTPN1, ENTPD7, SLC35G3, TMEM178B, C14orf132, LHX4, SACK1D, SPTLC3, BTBD3, C1orf21, ITPRIPL2, SRSF1, ADAMTS9, NR6A1, VAMP2, SERPINB9, TASL, SP5, SHISA6, RAB30, MEN1, IL2RB, HNF1A, ZNF677, RAB18, BRWD1, EDA, PPARGC1B, SSBP2, LIX1L, ALDOB, SOX12, FAF2, CFAP418, ZCCHC14, RICTOR, ELOVL2, LMTK1, FBXO32, FAM131B, GLRA3, DNAAF6, KIAA0232, C14orf119, M6PR, MPZL3, LUZP1, KIF6, DCUN1D3, MACC1, HERC3, HOXB9, ANKH, MAP3K2, MARK1, CNIH4, TAF11, RNF187, MCMDC2, LRRC25, SPATA6, ADCYAP1, SNRPD1, EGFR, DBX2, MALSU1, TM4SF20, GDI1, ZNF704, PAQR3, GINS1, CILK1, GASK1B, OTOF, TBC1D24, STPG1, GPRC5A, SP3, BICD2, RHOBTB3, CELSR1, MYORG, ZNF250, MOXD1, CD58, CETN1, ALKAL1, AFF3, ENPP1, TAF8, NEK2, NOP9, ZNF512B, COX11, TRIO, BAALC, TENT5D, PDGFD, ADH6, GLIPR1, FEM1B, SORT1, BACE1, CLIP3, DPY19L1, SLC4A8, SFTPB, PGAP3, FLYWCH1, ARL8B, ZFP30, STK4, SKOR1, RAP2B, MBL2, B4GALT5, NEXMIF, ZNF283, DHX36, CCZ1B, TBL1XR1, RNF149, ENKUR, PRELP, MRAS, CYFIP2, CPSF7, JRKL, ADAMTS5, SMC1A, FBXO22, PREX2, IFITM5, ZNF471, FAM47C, TIPE3, STRBP, ADNP, ZMAT3, ST6GAL2, TMEM229B, MKLN1, SCGB1D2, ZNF154, SLC25A53, MLLT3, INPP5D, CHIT1, SBK1, SENP5, ARID4B, RPS6, HSPB8, LPP, TBC1D7, RELCH, ENPP3, PDE7B, MR1, NFIC, FBRS, MXI1, TWF1, STIM1, TSPYL5, GBE1, TEP1, FGF7, KLHL9, PLXNA4, PANK3, SHISA7, TAS2R13, FOSL2, TBC1D9, CENPP, DIRAS1, EMP1, USH2A, NEUROD6, MYEF2, ADGRA1, ZNF331, OGA, GALK2, UNC119B, ZMIZ2, TNFRSF1B, GPX8, VCPIP1, CSPG5, CIITA, ZNF780B, ANGPT2, RBIS, PCDHB16, HAT1, DFFA, CA12, MTHFR, VTI1A, FBXO45, SH3PXD2A, DNM3, ATP7A, ADCY1, MAP3K7, VAMP4, PRDM10, TOB1, PIP4P2, LY6E, VXN, NCKAP5, ZYG11B, DRAXIN, IDS, MAPKBP1, NEGR1, MYLK2, USF3, PRKG1, ARHGEF7, TBC1D22B, GOLGA3, SDK2, SRCIN1, PEX26, YOD1, CXCR5, PLPPR2, TIMMDC1, TVP23B, PRRG4, GRM4, MPP2, FST, LONRF2, RPL13, GNPTAB, MOB4, ASB4, SARM1, ZNF593, LTBP2, PWWP3B, ACADL, EFCAB3, FNTA, VEPH1, NACC2, SLC60A2, SHISAL1, BCL11B, NHLH1, SYNPO, NTN1, PELI2, SUMO3, FKBP1C, FAM47A, RUFY2, MBD2, ONECUT3, KLRD1, IRX5, CCND2, SCN2B, CTIF, GPHRB, SUPT3H, SNX27, C1orf198, NCMAP, NMD3, CA8, LMBRD2, STK10, INPP5K, FAM219B, STK26, SMAD2, ZBED2, RAB22A, STARD5, GRIK3, KLF3, PEX5L, TGM2, LRP1, ZNF596, PPT1, EIF3F, ASXL1, POLI, USP26, NFATC4, NDUFAF3, ZNF148, CTTNBP2, WDR82, COMMD2, FYCO1, CYB5D1, PRXL2B, SLC9A8, STAT6, ICA1L, FAHD1, WFIKKN2, HEATR1, VPS13C, NUDCD1, GPR151, ERVFRD-1, TBC1D9B, ICOSLG, C21orf91, VASH1, MYO9A, MTX3, PYGB, NAPEPLD, RAB3B, ZNF280C, ZDHHC18, MYT1L, TRIM62, SART3, ZNF850, ATP6V1E1, MFAP4, GCLM, RAP1GAP2, PCGF3, HS6ST1, STOX2, PGR, GRIK2, SYCP2, ARSB, AGO4, JAKMIP2, LCOR, ZNF597, ARF3, PCDHB12, CCL28, FBXO6, SULT6B1, CSRNP1, ARFGAP3, ATP6V1F, WAC, TSC22D4, POU2F2, SGCB, PRPF18, CTCFL, MIPOL1, KIF15, ADO, PRLHR, PLEK, GSPT1, DGKD, PPP6C, ETV3, ZBTB44, HLA-DOA, ID4, AK4, PKD1L1, ZNF652, BMF, VPS13A, BAK1, TNFAIP8, EVL, ZNF557, BEST1, CTSK, TRPC1, RAB6B, ATP4B, NCLN, OTUD6B, SLC43A2, CFAP91, RUMY2, TMEM132D, MAGEA9B, NUP153, IGF2BP2, ANKS6, FGF9, RUNX1, EPG5, AP4E1, SHANK2, PHYHIPL, CDC5L, PGAP1, ZKSCAN1, BACH2, XPNPEP3, CPLX1, LATS1, HOXC12, IYD, ADAM19, CA1, IGBP1, MAGEA11, PLSCR2, GOLM2, SPRED1, TEDDM1, C10orf67, DDX46, GPATCH2L, SMOC1, FNIP2, C2CD4A, ALDH1L2, EHHADH, TFEC, RAB14, TXNL1, LNPK, HAP1, DENND6A, NR5A2, CPLX2, MXD4, DCP2, HOXA13, ARC, ABAT, FAM89A, HUNK, PCLAF, EFTUD2, CNTN1, SLC44A2, SMAD4, FAM219A, LONP2, RFX4, KIF24, MARK2, SIAH1, RBM12B, RHPN2, KRT40, UBA52, MRPL47, ACAN, GABPB1, PRICKLE2, SPECC1L, ARHGAP44, RAN, ENTPD1, TRPS1, TMX4, CAB39, CCSAP, VANGL1, RAB5A, DHFR, ATL3, GM2A, KLF12, CLDN9, MAPK15, A2ML1, SNTB2, MARCHF11, IRF4, CCDC91, H2AJ, EIF3L, TCHP, STK32A, S1PR3, HMX3, DCAF4L1, KCTD10, MCFD2, KCNQ3, ESRRG, GRID2, F9, LSM5, FAT3, ISCA1, DOCK5, SNED1, HAVCR2, ANXA7, ZNF418, SYAP1, NPR3, PRKAR2A, EEF1AKMT3, PDE3A, ASIC5, DHFR2, ZDHHC13, CLDN19, ZNF106, SP1, TBC1D13, DSC2, LINS1, C19orf73, AQP9, ACSF3, NFAT5, HDLBP, EPHB1, COA8, PKNOX1, TANC2, TFAM, VWA8, HRH3, ARHGAP35, KCNH8, KCNAB3, ALPK1, ACAP2, KCNMB4, SLC35D1, GNE, SAMD5, OPALIN, RBM15B, BAHCC1, RHBDL3, CHST1, NAA60, STAM2, FAM168B, ADIPOR2, EIF2AK1, MTMR14, SCN3B, ONECUT2, MLPH, SPATA17, PSAPL1, UTP6, RGS5, ZSCAN12, ALDH7A1, NSD1, COL4A3, LSM11, HBS1L, TRMT9B, AKR1C2, UNC80, FXN, MDGA1, PGPEP1, IL6ST, STK35, AEBP2, UGT3A1, E2F2, EIF2AK2, IQSEC3, TMEM236, HS3ST1, STK17B, MEGF9, HAUS3, DET1, RFX3, SLC6A5, KRT82, E2F1, ANKMY2, PBX1, SPRY3, TMEM182, HNRNPA1, ZFX, PNLIPRP3, TCF7L2, CYS1, PABPC1, ZDHHC17, ERO1A, CEMIP, ZNF257, SNRNP48, ARHGAP1, MDH1, KLK2, HSPA13, MRPL19, NUTM2D, RRP15, PLS3, OSCAR, CAAP1, TSC1, MRPS18C, CBFB, HDAC2, IRGQ, NRP1, PGM2, ATF2, VMA21, ANKRD62, CFAP92, ERBB4, SGPP2, TLK1, ZNF496, SH3GLB2, DNAJC15, ARL1, UCP1, KLHL6, RIMS4, PM20D1, EEIG1, TOX3, SMIM13, CCDC97, SMOC2, CYCS, FCGR2B, CPEB4, TXLNA, FOXN3, NT5DC3, UGT2B4, DCUN1D1, EDEM1, TMOD2, GNG3, DNAJC21, CAPN3, DAB2IP, SLC30A2, PTGER1, ZNF81, SFRP4, SLC35E2B, KCNB1, GABPB2, VSIG10L, ADARB1, PABPC3, MDM2, GBP4, RASL10B, ZNF587, BMP3, UTP15, ZNF770, ELMOD2, KIAA1549L, SPC25, ST8SIA6, PKIG, ZNF101, SLC38A1, PACSIN2, C2CD2L, PLPP3, POU2F3, PEPD, GPM6B, VAT1, TTC28, TMEM154, NUDT7, RBM12, ZNF385C, CMC1, ADRA1A, ADARB2, CCDC85C, ZNF107, INAVA, GSKIP, NSMCE3, BSN, LGI3, HCN4, EXT1, FMNL3, ZFAND5, ITGA1, CD4, PLEKHG4B, CALN1, DIXDC1, TBX18, ARSK, LOX, PDZRN3, CLCN5, ACOX1, DNAAF8, CELF2, ANKRD52, PPARD, SLC25A32, MMS22L, VGLL3, TAS2R30, STUM, UHMK1, KIF3A, HINT1, RTL5
